Source: Rummagene, which extracts columns of genes from supplementary tables. Genes are given as human symbols even where the study used another organism, and not in the table's order.

Genes (13): GRK2, BHLHE41, MICU1, VAV3, CUL3, LIPE, ARNT2, CIC, PAFAH1B3, PPARA, THRB, CORO1B, CXCL17
Column: 40246_2025_Article_878.nxml-Table_1-Candidate_Genes

Genes (11): ZRANB3, IFNL1, AVP, CYP3A4, BNC2, CDKAL1, ACKR1, MRC1, TCF7L2, APOL1, UVRAG
Column: 40246_2025_Article_878.nxml-Table_2-Chromosome_region

Paper: PMC12857168
